Paper: PMC11625646
Gene lists read by software from the paper's tables and supplementary files (Rummagene). Names were converted to human gene symbols, whatever the organism studied; row order is not kept.

Column: fimmu-15-1445858.nxml-Table_1-Genes
Genes (10): GZMA, IL7R, IL2RB, CD27, KLRB1, CD2, PRF1, GZMB, KLRK1, CD8A

Column: fimmu-15-1445858.nxml-Table_2-Genes
Genes (10): IL7R, CD2, GZMA, KLRB1, CD27, PRF1, GZMB, IL2RB, CD8A, KLRC4-KLRK1
